Source: Rummagene, which extracts columns of genes from supplementary tables. Genes are given as human symbols even where the study used another organism, and not in the table's order.

Genes (8): MT-ATP6, MT-CO1, MT-CO2, MT-ND1, MT-ND2, MT-ND3, MT-ND4, MT-ND5
Column: pgen.0020128.st001.xls-Sheet_1-Unnamed_1
Caption: with 8701G/10398G mtDNA were chosen from among the 35 cybrids for the replication study (**Table S1**)  mtDNA Polymorphisms in Eight Cybrids(97 KB XLS)  Click here for additional data file

Paper: PMC1534079
